Paper: PMC7222439
Source: Rummagene, which extracts columns of genes from supplementary tables. Genes are given as human symbols even where the study used another organism, and not in the table's order.

Column: 12920_2020_729_MOESM2_ESM.xlsx-Table_S3-Table_S3_Primer_sequences_used_in_CRISPR_Cas9_experiments
Caption: were defined by univariate k-means clustering methods using Ckmeans.1d.dp package in R (Additional file **2**)  Additional file 2: Table S1. Frequencies of dense-ERα-binding-site related chromosomal rearrangements in five targeted regions. Table S2. Primer sequences used in Nanopore sequencing. Table S3. Primer sequences used in CRISPR/Cas9 experiments. Table S4. Primer sequences used in copy-number analysis. Table S5. Demographic and clinical characteristics of CTC patient samples
Genes (13): METTL2A, MRC2, BCAS3, MED13, BRIP1, MARCHF10, TBX4, GAPDH, EFCAB3, TBX2, TLK2, NACA2, INTS2
